Paper: PMC8430347
Gene lists read by software from the paper's tables and supplementary files (Rummagene). Names were converted to human gene symbols, whatever the organism studied; row order is not kept.

Column: Data_Sheet_1.xlsx-TableS2-Human_aging_and_longevity_related_genes_orthologs-_available_species_and_COS_matrix
Caption: at least 2 of these sources were selected (N = 1007) for further analyses (**Supplementary Table 1**)  Click here for additional data file
Genes (999): ABCA1 ABCB1 ABCC4 ABCC8 ABHD14A ABL1 ABLIM1 ABTB3 ACACA ACE ACSS2 ACTA1 ACTA2 ACTC1 ACTN2 ACTN3 ACVR1 ACVRL1 ADA ADAMTS1 ADARB1 ADARB2 ADCY1 ADCY5 ADCYAP1 ADGRD1 ADIPOQ ADIPOR1 ADIPOR2 ADM ADRA1A ADRA2C ADRB1 ADRB2 AGA AGER AGPAT2 AGT AGTR1 AHNAK AIF1 AIFM1 AIP AK1 AKAP10 AKR1B15 AKR1C3 AKT1 AKT1S1 AKT2 AKT3 ALDH1A2 ALDH3A1 ALOX5 ALPL AMH ANAPC4 ANK2 ANKRD28 ANKRD33B APAF1 APC APEX1 APOA1 APOA4 APOB APOC1 APOC3 APOD APOE APP APPL1 AQP1 AR ARG1 ARHGAP42 ASCL2 ASIC2 ASS1 ATCAY ATF2 ATG101 ATG13 ATG5 ATG7 ATM ATP13A2 ATP1A2 ATP1B1 ATP2A1 ATP2A2 ATP2B1 ATP7A ATP8A2 ATR ATRIP ATXN1 ATXN2 ATXN7L1 AUTS2 B2M BAG3 BAK1 BAX BCL11A BCL2 BCL6 BDNF BECN1 BEND3 BGLAP BICRA BIN2 BLM BMAL1 BMI1 BMPR1A BRAF BRCA1 BRCA2 BTG3 BUB1B BZW2 C1QA C1QC C1orf21 C2 C3 C4A CACNA1A CACNA1C CACNA1G CADM1 CADM2 CALB1 CALCA CALR CAMK4 CARS1 CASP2 CASP9 CASQ2 CAT CAV3 CBL CBS CBX7 CCDC88C CCK CCL2 CCL5 CCN2 CCNA2 CCR5 CD14 CD226 CD247 CD274 CD4 CD44 CD68 CD83 CDC42 CDH1 CDH2 CDH4 CDK1 CDK14 CDK5 CDK6 CDKN1A CDKN1B CDKN1C CDKN2A CDKN2B CDKN2C CEBPA CEBPB CEMIP CERS1 CETP CFH CFTR CHEK2 CHI3L2 CHIT1 CHLSN CHRNA3 CHRNA4 CHRNA5 CISD2 CLCN2 CLOCK CLSTN2 CLU CNP CNR1 COL18A1 COL1A1 COL1A2 COL26A1 COL2A1 COL3A1 COL4A1 COL4A2 COL4A5 COL5A1 COL6A3 COLQ COMP COQ7 CP CPLX2 CREB1 CREB5 CREBBP CRH CRTC1 CRYAB CRYBG1 CSF1R CSMD1 CSNK1D CSNK1E CSRNP3 CSRP3 CTNNA1 CTNNB1 CTNND2 CTSC CTSZ CUX2 CX3CL1 CXCL8 CYCS CYP19A1 CYP1A1 CYP1B1 CYP27A1 CYP51A1 DAG1 DCC DCLRE1B DCN DCTN1 DDC DDIT3 DES DICER1 DKK1 DLD DLG1 DLK1 DLX5 DMD DNMT3A DPT DRD2 DRD3 DRD4 DST DUSP6 DYNC1H1 E2F1 EBF1 ECHS1 EDN1 EDNRB EEF1A1 EEF1A2 EEF1E1 EEF2 EFEMP1 EFNA1 EGF EGFR EGR1 EIF4B EIF4E EIF4E3 EIF4EBP1 ELN ELOVL4 ELOVL6 EML1 ENG ENO2 ENO3 EPHA2 EPHA7 EPO EPOR ERBB2 ERBB4 ERCC1 ERCC2 ERCC3 ERCC4 ERCC6 ERCC8 ESR1 ETV6 EXOC3L2 EYA1 EYA4 F2 F5 F7 FABP4 FAM13A FAS FBN1 FCGR2A FEN1 FGB FGF1 FGF23 FGF8 FGFR1 FGFR2 FGFR3 FH FLNA FLT1 FOS FOXA1 FOXC1 FOXE3 FOXG1 FOXM1 FOXO1 FOXO3 FOXO4 FOXP1 FOXP2 FPGT-TNNI3K FUCA1 FURIN FXN FYN FZD2 GAA GABRB3 GAP43 GATA1 GATA2 GATA4 GATA6 GBA1 GBP6 GCK GCLC GCLM GGT1 GH1 GHR GHRH GHRHR GHRL GHSR GJA1 GJA5 GJB2 GJB6 GLA GLRA1 GNAS GNPTAB GNRH1 GPATCH1 GPR78 GPX1 GPX3 GPX4 GRB2 GRHL2 GRIA1 GRIA2 GRID2 GRIK2 GRIN2B GRIN2C GRM5 GRN GSK3A GSK3B GSN GSR GSS GSTA4 GSTM1 GSTP1 GSTT1 GSTZ1 GTPBP3 GUCY1A2 H1-2 H2AX HAMP HBA1 HCN1 HDAC1 HDAC2 HELLS HFE HIF1A HIPK2 HK1 HLA-A HLA-B HLA-DQA1 HLA-DQB1 HLA-DRB1 HLA-G HMGA1 HMGA2 HMGB1 HMGB2 HMGCR HMOX1 HNF1A HNF1B HNF4A HORMAD2 HOXA9 HOXB7 HOXB8 HOXC4 HOXD12 HP HR HRAS HRH3 HSF1 HSP90AA1 HSP90AB1 HSPA12A HSPA14 HSPA1A HSPA1B HSPA1L HSPA2 HSPA5 HSPA8 HSPA9 HSPB1 HSPD1 HTR2A HTRA1 HTRA2 HTT HYAL2 HYKK ICAM1 ID2 ID4 IDE IDH1 IDS IFNG IGF1 IGF1R IGF2 IGF2R IGFBP1 IGFBP2 IGFBP3 IKBKB IL10 IL12A IL15 IL18 IL1B IL2 IL2RG IL6 IL6R IL7 IL7R INA ING1 INPP5D INS INSR IQCE IRAK1 IREB2 IRF8 IRS1 IRS2 IRX5 ISL1 ISL2 ITGA1 ITGA6 ITGAM ITGB1 ITGB2 ITGB3 JAG1 JAK2 JUN JUND JUP KAT6B KCNA3 KCNA5 KCNAB1 KCNC1 KCNC2 KCNE2 KCNJ11 KCNK3 KCNQ1 KIF1B KL KLF6 KRAS KRT14 KSR2 KYNU LAMA1 LAMA2 LDLR LEP LEPR LGALS1 LHCGR LHX2 LIF LIMCH1 LMNA LMNB1 LONP1 LPIN1 LPL LPP LRP1B LRP2 LRP5 LRP6 LRRC4C LRRFIP1 LRRK2 LTBR LYN MACROH2A1 MAD1L1 MAFB MAP1B MAP3K20 MAP3K5 MAP3K7 MAPK1 MAPK14 MAPK3 MAPK8 MAPK9 MAPKAP1 MAPKAPK5 MAPT MARK4 MATN4 MBP MC2R MDH1 MDM2 MEN1 MFAP5 MFRP MGST3 MIF MINPP1 MLH1 MLST8 MME MMP9 MPO MRI1 MSANTD1 MSC MSH2 MSH6 MSR1 MSRA MSRB2 MSTN MSX1 MT-ATP6 MT-CO1 MT-ND2 MT1A MT1E MT2A MTA1 MTHFD1 MTHFR MTOR MTR MTTP MUC22 MXD1 MYC MYD88 MYH7 MYL2 MYOD1 MYT1L NAA25 NAMPT NBN NCAM2 NCOR1 NCOR2 NDUFS1 NDUFS6 NEFH NEFM NEK5 NEUROD1 NEUROG1 NEXN NF1 NFE2L2 NFIA NFKB1 NFKB2 NFKBIA NGF NGFR NHERF2 NKX2-5 NLGN1 NLRP1 NOD2 NOG NOS1 NOTCH1 NOTCH3 NOX4 NPPA NPY5R NQO1 NR2E1 NR3C1 NR5A1 NRAS NRDE2 NRG1 NRP1 NRXN1 NTHL1 NTN1 NTRK1 NUDT1 OGG1 OPA1 P2RX7 P2RY1 PAMR1 PAPPA PARP1 PARVB PAWR PAX2 PAX3 PAX4 PAX5 PAX6 PAX7 PCK1 PCMT1 PCNA PDCD1LG2 PDCD4 PDE10A PDE4D PDGFB PDGFRA PDGFRB PDPK1 PDX1 PELI2 PENK PEX5 PFKM PGD PGGT1B PGPEP1 PHB1 PHGDH PHOX2A PICALM PIK3CA PIK3CB PIK3CD PIK3CG PIK3R1 PIN1 PINK1 PKD2L1 PKHD1 PKIA PLAT PLAU PLK2 PLN PLOD2 PLP1 PLXNB2 PML PNN POLB POLG POMC PON1 POT1 POU1F1 POU3F1 POU4F2 POU5F1 PPARA PPARG PPARGC1A PPM1D PPP1R9B PPP2R2B PPP3CA PRDX1 PRF1 PRICKLE2 PRIM2 PRKAA1 PRKAA2 PRKAB1 PRKACA PRKACB PRKAG2 PRKAR1A PRKCA PRKCD PRKDC PRKN PRNP PROM1 PROP1 PROS1 PROX2 PRPH PRR27 PSD3 PSEN1 PSEN2 PSORS1C1 PTCH1 PTEN PTF1A PTGDS PTGS2 PTH1R PTHLH PTK2 PTPN1 PTPN11 PTPRE QKI RAD52 RAD54L RAG1 RAG2 RAMP1 RARB RB1 RB1CC1 RBFOX2 RBM47 RBP4 RECQL4 REEP5 RELA RET RETN RETREG1 RGN RHEB RHOA RHOD RICTOR RIMBP2 ROBO2 RORA RORC RPA3 RPS6 RPS6KB1 RPTOR RRAGA RRAGB RRAGC RRAGD RTN4 RUFY3 RUNX1 RUNX3 RYR1 RYR2 RYR3 S100A8 S100B SATB1 SCAP SCD SCN2B SCN5A SDAD1 SDC2 SDHB SDHC SEMA6D SERPINE1 SERPINF1 SERPINH1 SFRP1 SGCD SGSH SH2B3 SHANK3 SHC1 SHROOM3 SIN3A SIRPA SIRT1 SIRT2 SIRT3 SIRT5 SIRT6 SIRT7 SLC12A2 SLC17A5 SLC17A7 SLC18A3 SLC1A2 SLC22A1 SLC25A27 SLC2A4 SLC2A5 SLC32A1 SLC38A10 SLC39A11 SLC6A2 SLC6A3 SLC6A4 SMAD2 SMAD3 SMAD4 SMAD7 SMARCA2 SMARCAL1 SMN2 SMOX SNCA SNCB SNCG SNPH SNX29 SOCS2 SOD1 SOD2 SOX11 SP110 SPOCK1 SPON1 SPRTN SQSTM1 SREBF1 SRF SRR SST SSTR3 ST3GAL3 STAT3 STAT5A STIM1 STK10 STK11 STK24 STMN1 STMN2 STON1-GTF2A1L STUB1 SUN1 SURF1 SUSD1 SVEP1 SYT16 TACR1 TAF1 TAP1 TBC1D22A TBP TBX2 TBX20 TBXAS1 TCERG1L TCF3 TCN2 TERF1 TERF2 TERT TF TFRC TGFA TGFB1 TGFB3 TGFBR2 TH THBS1 THRB THY1 TIMP1 TIMP2 TJP1 TLK2 TLR2 TLR4 TMTC1 TNF TNFRSF1A TNFRSF1B TNFRSF4 TNFSF13B TNNI3K TNNT2 TOMM40 TOP1 TOP2A TOP3A TOX TP53 TP63 TP73 TRAP1 TREX1 TRPM3 TRPV1 TSC1 TSC2 TSFM TSPAN8 TSPO TSPYL5 TTC27 TTC6 TTR TUSC3 TWIST1 TWSG1 TXN TXNIP TXNRD1 TYR UBB UCHL1 UCP1 UCP2 UCP3 ULK1 UMAD1 UVSSA VCP VEGFA VEGFB VHL VIM VPS13A VWA5A VWF WDR72 WNT1 WRN WT1 WWOX XDH XPA XPC XRCC5 XRCC6 YLPM1 YTHDF2 YY1 ZBTB16 ZCCHC4 ZFP69B ZFYVE28 ZMPSTE24 ZNF277 ZNF516 ZNF704 ZW10

Column: Data_Sheet_1.xlsx-TableS3-Table_S3
Caption: at least 2 of these sources were selected (N = 1007) for further analyses (**Supplementary Table 1**)  Click here for additional data file
Genes (848): ABCA1 ABCB1 ABCC4 ABCC8 ABHD14A ABL1 ABLIM1 ACACA ACE ACTA1 ACTA2 ACTC1 ACTN2 ACTN3 ACVR1 ACVRL1 ADA ADAMTS1 ADARB1 ADCY5 ADCYAP1 ADIPOQ ADIPOR1 ADIPOR2 ADM ADRA1A ADRA2C ADRB1 ADRB2 AGER AGPAT2 AGT AGTR1 AHNAK AIF1 AIFM1 AIP AK1 AKAP10 AKT1 AKT1S1 AKT2 AKT3 ALDH1A2 ALDH3A1 ALOX5 ALPL ANAPC4 ANK2 ANKRD28 APAF1 APC APEX1 APOA1 APOB APOC1 APOC3 APOD APOE APP APPL1 AQP1 AR ARG1 ASCL2 ASS1 ATCAY ATF2 ATG101 ATG13 ATG5 ATG7 ATM ATP13A2 ATP1B1 ATP2A1 ATP2A2 ATP2B1 ATP7A ATR ATRIP ATXN1 ATXN2 B2M BAG3 BAK1 BAX BCL11A BCL2 BCL6 BDNF BECN1 BEND3 BICRA BIN2 BLM BMAL1 BMPR1A BRAF BRCA1 BRCA2 BTG3 BUB1B BZW2 C1QA C1QC C2 C3 CACNA1A CACNA1C CACNA1G CALR CAMK4 CASP2 CASP9 CASQ2 CAT CAV3 CBL CBS CBX7 CCDC88C CCL2 CCL5 CCNA2 CCR5 CD14 CD226 CD247 CD274 CD4 CD44 CD83 CDC42 CDH1 CDH2 CDH4 CDK1 CDK14 CDK5 CDK6 CDKN1A CDKN1B CDKN1C CDKN2B CDKN2C CEBPA CEBPB CETP CFH CFTR CHEK2 CHIT1 CHLSN CHRNA3 CHRNA5 CISD2 CLCN2 CLOCK CLU CNP CNR1 COL18A1 COL1A1 COL1A2 COL26A1 COL2A1 COL3A1 COL4A1 COL4A2 COL4A5 COL5A1 COL6A3 COLQ COMP COQ7 CP CPLX2 CREB1 CREB5 CREBBP CRTC1 CRYAB CRYBG1 CSF1R CSMD1 CSNK1D CSNK1E CSRP3 CTNNA1 CTNNB1 CTNND2 CTSC CTSZ CUX2 CX3CL1 CXCL8 CYCS CYP19A1 CYP1A1 DAG1 DCC DCLRE1B DCN DCTN1 DDC DDIT3 DES DICER1 DKK1 DLD DLG1 DLK1 DLX5 DMD DNMT3A DPT DRD2 DST DUSP6 DYNC1H1 E2F1 EBF1 ECHS1 EDN1 EDNRB EEF1A1 EEF1A2 EEF1E1 EEF2 EFEMP1 EFNA1 EGF EGFR EGR1 EIF4B EIF4E EIF4E3 EIF4EBP1 ELN EML1 ENG ENO2 ENO3 EPHA2 EPHA7 EPO EPOR ERBB2 ERBB4 ERCC1 ERCC2 ERCC3 ERCC4 ERCC6 ERCC8 ESR1 ETV6 EYA1 EYA4 F2 F5 F7 FABP4 FAM13A FAS FBN1 FCGR2A FEN1 FGB FGF1 FGFR1 FGFR2 FGFR3 FH FLNA FLT1 FOS FOXA1 FOXC1 FOXG1 FOXM1 FOXO1 FOXO3 FOXO4 FOXP1 FOXP2 FUCA1 FURIN FXN FYN FZD2 GAA GABRB3 GAP43 GATA1 GATA2 GATA4 GBP6 GCK GCLC GCLM GGT1 GH1 GHR GHRH GHRHR GHRL GJA1 GJA5 GJB2 GJB6 GLA GNPTAB GNRH1 GPATCH1 GPR78 GPX1 GPX4 GRB2 GRHL2 GRIA1 GRIA2 GRID2 GRIK2 GRIN2B GRM5 GRN GSK3A GSK3B GSN GSR GSS GSTA4 GSTM1 GSTP1 GSTT1 GSTZ1 GTPBP3 GUCY1A2 H2AX HDAC1 HDAC2 HELLS HFE HIF1A HIPK2 HK1 HLA-DQA1 HLA-DQB1 HLA-G HMGA1 HMGA2 HMGB1 HMGB2 HMGCR HMOX1 HNF1A HNF1B HNF4A HOXB7 HOXC4 HP HR HRAS HSF1 HSP90AA1 HSP90AB1 HSPA12A HSPA14 HSPA1L HSPA2 HSPA5 HSPA9 HSPB1 HSPD1 HTR2A HTRA1 HTRA2 HTT HYAL2 ICAM1 ID2 ID4 IDE IDH1 IDS IFNG IGF1 IGF1R IGF2 IGF2R IGFBP1 IGFBP2 IGFBP3 IKBKB IL10 IL12A IL15 IL1B IL2RG IL6 IL6R IL7 IL7R INA ING1 INPP5D INS INSR IQCE IRAK1 IREB2 IRF8 IRS1 IRS2 ISL1 ISL2 ITGA1 ITGA6 ITGAM ITGB1 ITGB2 ITGB3 JAG1 JAK2 JUN JUND JUP KCNA3 KCNA5 KCNAB1 KCNC1 KCNE2 KCNJ11 KCNQ1 KIF1B KL KLF6 KRAS KRT14 KSR2 KYNU LAMA1 LAMA2 LDLR LEP LEPR LGALS1 LHX2 LIMCH1 LMNA LMNB1 LONP1 LPIN1 LPL LPP LRP1B LRP2 LRP5 LRP6 LRRC4C LRRFIP1 LRRK2 LTBR LYN MACROH2A1 MAD1L1 MAFB MAP1B MAP3K20 MAP3K5 MAP3K7 MAPK1 MAPK14 MAPK3 MAPK8 MAPK9 MAPKAP1 MAPKAPK5 MAPT MARK4 MATN4 MBP MC2R MDH1 MDM2 MEN1 MGST3 MIF MINPP1 MLH1 MLST8 MME MMP9 MPO MRI1 MSC MSH2 MSH6 MSR1 MSRA MSTN MSX1 MT-ATP6 MT-CO1 MT-ND2 MT2A MTA1 MTHFD1 MTHFR MTOR MTR MTTP MXD1 MYC MYD88 MYH7 MYOD1 NAA25 NAMPT NBN NCOR1 NCOR2 NDUFS1 NDUFS6 NEFH NEFM NEUROD1 NEUROG1 NEXN NF1 NFE2L2 NFIA NFKB1 NFKB2 NFKBIA NGF NGFR NHERF2 NKX2-5 NLRP1 NOD2 NOS1 NOTCH1 NOTCH3 NOX4 NPPA NQO1 NR2E1 NR3C1 NR5A1 NRAS NRG1 NRP1 NTHL1 NTN1 NTRK1 NUDT1 OGG1 OPA1 P2RX7 P2RY1 PAPPA PARP1 PAWR PAX2 PAX3 PAX5 PAX6 PAX7 PCK1 PCMT1 PCNA PDCD4 PDE10A PDE4D PDGFB PDGFRA PDGFRB PDPK1 PELI2 PENK PEX5 PFKM PGD PGGT1B PHB1 PHGDH PHOX2A PICALM PIK3CA PIK3CB PIK3CD PIK3CG PIK3R1 PIN1 PINK1 PKIA PLAT PLAU PLK2 PLN PLOD2 PLP1 PLXNB2 PML PNN POLB POLG POMC PON1 POT1 POU1F1 POU3F1 POU4F2 PPARA PPARG PPARGC1A PPM1D PPP1R9B PPP2R2B PPP3CA PRDX1 PRF1 PRICKLE2 PRIM2 PRKAA1 PRKAA2 PRKAB1 PRKACA PRKACB PRKAG2 PRKAR1A PRKCA PRKCD PRKDC PRKN PROM1 PROP1 PROS1 PRPH PSD3 PSEN1 PSEN2 PTCH1 PTEN PTGDS PTGS2 PTH1R PTHLH PTK2 PTPN1 PTPN11 PTPRE QKI RAD52 RARB RB1 RB1CC1 RBFOX2 RBM47 RBP4 RECQL4 REEP5 RELA RET RETN RETREG1 RGN RHEB RHOA RHOD RICTOR RIMBP2 ROBO2 RORA RORC RPA3 RPS6 RPS6KB1 RPTOR RRAGA RRAGB RRAGC RRAGD RTN4 RUFY3 RUNX3 RYR1 RYR2 RYR3 S100A8 S100B SATB1 SCAP SCD SCN2B SCN5A SDAD1 SDC2 SDHB SDHC SERPINE1 SERPINF1 SERPINH1 SGCD SH2B3 SHANK3 SHC1 SHROOM3 SIN3A SIRPA SIRT1 SIRT2 SIRT3 SIRT5 SIRT6 SIRT7 SLC12A2 SLC17A5 SLC1A2 SLC25A27 SLC2A5 SLC32A1 SLC38A10 SLC39A11 SLC6A2 SLC6A3 SLC6A4 SMAD2 SMAD3 SMAD4 SMAD7 SMARCA2 SMARCAL1 SNCA SNCB SNCG SNX29 SOCS2 SOD1 SOD2 SP110 SPOCK1 SPON1 SPRTN SQSTM1 SREBF1 SRF SRR SST SSTR3 ST3GAL3 STAT3 STAT5A STIM1 STK11 STK24 STMN1 STMN2 STUB1 SUSD1 SVEP1 TACR1 TAF1 TAP1 TBC1D22A TBP TBX2 TBXAS1 TCF3 TCN2 TERF1 TERF2 TERT TF TFRC TGFA TGFB1 TGFB3 TGFBR2 TH THBS1 THRB THY1 TIMP1 TIMP2 TJP1 TLK2 TLR2 TLR4 TNF TNFRSF1A TNFRSF1B TNFSF13B TNNT2 TOMM40 TOP1 TOP2A TOP3A TP53 TP63 TP73 TRAP1 TREX1 TRPM3 TSC1 TSC2 TSFM TTC27 TTR TUSC3 TWIST1 TXN TXNIP TXNRD1 UBB UCHL1 UCP2 ULK1 UVSSA VCP VEGFA VEGFB VHL VIM VPS13A VWA5A VWF WRN WT1 WWOX XDH XPA XPC XRCC5 XRCC6 YLPM1 YTHDF2 YY1 ZBTB16 ZFYVE28 ZMPSTE24 ZNF277 ZNF516 ZNF704 ZW10

Column: Data_Sheet_1.xlsx-TableS3-Physical_self-PPIN_of_aging_and_longevity_related_genes_in_human
Caption: at least 2 of these sources were selected (N = 1007) for further analyses (**Supplementary Table 1**)  Click here for additional data file
Genes (853): ABCA1 ABCB1 ABCC4 ABCC8 ABHD14A ABL1 ABLIM1 ACACA ACE ACTA1 ACTA2 ACTC1 ACTN2 ACTN3 ACVR1 ACVRL1 ADA ADAMTS1 ADARB1 ADCY5 ADCYAP1 ADIPOQ ADIPOR1 ADIPOR2 ADM ADRA1A ADRA2C ADRB1 ADRB2 AGA AGER AGT AGTR1 AHNAK AIF1 AIFM1 AIP AK1 AKAP10 AKT1 AKT1S1 AKT2 AKT3 ALDH3A1 ALOX5 ALPL ANAPC4 ANK2 ANKRD28 APAF1 APC APEX1 APOA1 APOA4 APOB APOC1 APOC3 APOD APOE APP APPL1 AQP1 AR ARG1 ASS1 ATCAY ATF2 ATG101 ATG13 ATG5 ATG7 ATM ATP13A2 ATP1B1 ATP2A1 ATP2A2 ATP2B1 ATP7A ATR ATRIP ATXN1 ATXN2 B2M BAG3 BAK1 BAX BCL11A BCL2 BCL6 BDNF BECN1 BEND3 BICRA BIN2 BLM BMAL1 BMI1 BMPR1A BRAF BRCA1 BRCA2 BTG3 BUB1B BZW2 C1QA C1QC C2 C3 C4A CACNA1A CACNA1C CADM1 CALCA CALR CAMK4 CARS1 CASP2 CASP9 CASQ2 CAT CAV3 CBL CBS CBX7 CCL2 CCL5 CCN2 CCNA2 CCR5 CD14 CD226 CD247 CD274 CD4 CD44 CD68 CD83 CDC42 CDH1 CDH2 CDH4 CDK1 CDK14 CDK5 CDK6 CDKN1A CDKN1B CDKN1C CDKN2A CDKN2B CDKN2C CEBPA CEBPB CFH CFTR CHEK2 CHIT1 CHLSN CHRNA3 CHRNA5 CISD2 CLCN2 CLNK CLOCK CLU CNP CNR1 COL18A1 COL1A1 COL1A2 COL26A1 COL2A1 COL3A1 COL4A1 COL4A2 COL4A5 COL5A1 COLQ COMP COQ7 CP CPLX2 CREB1 CREB5 CREBBP CRTC1 CRYAB CRYBG1 CSF1R CSMD1 CSNK1D CSNK1E CSRP3 CTNNA1 CTNNB1 CTNND2 CTSC CTSZ CX3CL1 CXCL8 CYCS CYP19A1 CYP1A1 CYP51A1 DAG1 DCC DCLRE1B DCN DCTN1 DDC DDIT3 DES DICER1 DKK1 DLD DLG1 DLX5 DMD DNMT3A DRD2 DRD3 DRD4 DST DUSP6 DYNC1H1 E2F1 EBF1 ECHS1 EDN1 EDNRB EEF1A1 EEF1A2 EEF1E1 EEF2 EFEMP1 EFNA1 EGF EGFR EGR1 EIF4B EIF4E EIF4E3 EIF4EBP1 ELN ELOVL4 ELOVL6 EML1 ENG ENO2 ENO3 EPHA2 EPHA7 EPO EPOR ERBB2 ERBB4 ERCC1 ERCC2 ERCC3 ERCC4 ERCC6 ERCC8 ESR1 ETV6 EXOC3L2 EYA1 F2 F5 F7 FABP4 FAM13A FAS FBN1 FCGR2A FEN1 FGB FGF1 FGF23 FGF8 FGFR1 FGFR2 FGFR3 FH FLNA FLT1 FOS FOXA1 FOXC1 FOXG1 FOXM1 FOXO1 FOXO3 FOXO4 FOXP1 FOXP2 FURIN FXN FYN GABRB3 GAP43 GATA1 GATA2 GATA4 GBA1 GBP6 GCK GCLC GCLM GGT1 GH1 GHR GHRH GHRHR GHRL GHSR GJA1 GJA5 GJB2 GLRA1 GNAS GNPTAB GNRH1 GPATCH1 GPX1 GPX4 GRB2 GRHL2 GRIA1 GRIA2 GRID2 GRIK2 GRIN2B GRM5 GRN GSK3A GSK3B GSN GSR GSS GSTA4 GSTM1 GSTP1 GSTZ1 GTPBP3 GUCY1A2 H1-2 H2AX HBA1 HCN1 HDAC1 HDAC2 HELLS HFE HIF1A HIPK2 HK1 HLA-A HLA-B HLA-DQA1 HLA-DQB1 HLA-DRB1 HLA-G HMGA1 HMGA2 HMGB1 HMGB2 HMGCR HMOX1 HNF1A HNF1B HNF4A HOXA9 HOXB7 HOXC4 HOXD12 HP HR HRAS HSF1 HSP90AA1 HSP90AB1 HSPA12A HSPA14 HSPA1A HSPA1B HSPA1L HSPA2 HSPA5 HSPA8 HSPA9 HSPB1 HSPD1 HTR2A HTRA1 HTRA2 HTT HYAL2 ICAM1 ID2 ID4 IDE IDH1 IFNG IGF1 IGF1R IGF2 IGF2R IGFBP1 IGFBP2 IGFBP3 IKBKB IL10 IL15 IL1B IL2 IL2RG IL6 IL6R IL7 IL7R INA ING1 INPP5D INS INSR IRAK1 IRS1 IRS2 ISL1 ISL2 ITGA1 ITGA6 ITGAM ITGB1 ITGB2 ITGB3 JAG1 JAK2 JUN JUND JUP KAT6B KCNA3 KCNA5 KCNAB1 KCNC1 KCNE2 KCNJ11 KCNQ1 KIF1B KLF6 KRAS KRT14 KSR2 KYNU LAMA1 LAMA2 LDLR LEP LEPR LGALS1 LHCGR LHX2 LMNA LMNB1 LONP1 LPA LPIN1 LPL LRP2 LRP5 LRP6 LRRC4C LRRFIP1 LRRK2 LTBR LYN MACROH2A1 MAD1L1 MAFB MAP1B MAP3K20 MAP3K5 MAP3K7 MAPK1 MAPK14 MAPK3 MAPK8 MAPK9 MAPKAP1 MAPKAPK5 MAPT MARK4 MBP MDH1 MDM2 MEN1 MGST3 MIF MINPP1 MLH1 MLST8 MME MMP9 MPO MRI1 MSC MSH2 MSH6 MSR1 MSRA MSTN MSX1 MT-ATP6 MT-CO1 MT-ND2 MT1A MTA1 MTHFD1 MTOR MTR MTTP MXD1 MYC MYD88 MYH7 MYOD1 NAMPT NBN NCAM2 NCOR1 NCOR2 NDUFS1 NDUFS6 NEFH NEFM NEUROD1 NEUROG1 NEXN NF1 NFE2L2 NFIA NFKB1 NFKB2 NFKBIA NGF NGFR NHERF2 NKX2-5 NLGN1 NLRP1 NOD2 NOS1 NOTCH1 NOTCH3 NOX4 NPPA NQO1 NR2E1 NR3C1 NR5A1 NRAS NRG1 NRP1 NRXN1 NTHL1 NTN1 NTRK1 NUDT1 OGG1 OPA1 PARP1 PAWR PAX2 PAX3 PAX5 PAX6 PCMT1 PCNA PDCD1LG2 PDCD4 PDE4D PDGFB PDGFRA PDGFRB PDPK1 PDX1 PELI2 PENK PEX5 PFKM PGD PGGT1B PGPEP1 PHB1 PHGDH PHOX2A PICALM PIK3CA PIK3CB PIK3CD PIK3CG PIK3R1 PIN1 PINK1 PKIA PLAT PLAU PLK2 PLN PLOD2 PLP1 PLXNB2 PML PNN POLB POLG PON1 POT1 POU1F1 POU3F1 POU4F2 POU5F1 PPARA PPARG PPARGC1A PPM1D PPP1R9B PPP2R2B PPP3CA PRDX1 PRF1 PRICKLE2 PRKAA1 PRKAA2 PRKAB1 PRKACA PRKACB PRKAG2 PRKAR1A PRKCA PRKCD PRKDC PRKN PRNP PROM1 PROP1 PROS1 PRPH PSEN1 PSEN2 PTCH1 PTEN PTF1A PTGDS PTGS2 PTH1R PTHLH PTK2 PTPN1 PTPN11 PTPRE QKI RAD52 RAG1 RAG2 RAMP1 RARB RB1 RB1CC1 RBFOX2 RBM47 RBP4 RECQL4 REEP5 RELA RET RETN RGN RHEB RHOA RHOD RICTOR RIMBP2 ROBO2 RORA RORC RPA3 RPS6 RPS6KB1 RPTOR RRAGA RRAGB RRAGC RRAGD RTN4 RUNX1 RUNX3 RYR1 RYR2 RYR3 S100A8 S100B SATB1 SCD SCN2B SCN5A SDAD1 SDC2 SDHB SDHC SERPINE1 SERPINF1 SERPINH1 SFRP1 SGCD SH2B3 SHANK3 SHC1 SIN3A SIRPA SIRT1 SIRT2 SIRT3 SIRT5 SIRT6 SIRT7 SLC12A2 SLC1A2 SLC2A4 SLC2A5 SLC39A11 SLC6A2 SLC6A3 SLC6A4 SMAD2 SMAD3 SMAD4 SMAD7 SMARCA2 SMARCAL1 SMN2 SNCA SNCB SNCG SNPH SOCS2 SOD1 SOD2 SPON1 SPRTN SQSTM1 SREBF1 SRF SRR SST SSTR3 ST3GAL3 STAT3 STAT5A STIM1 STK10 STK11 STK24 STMN1 STMN2 STUB1 SUN1 SUSD1 SYT16 TACR1 TAF1 TAP1 TBP TBX2 TBXAS1 TCF3 TERF1 TERF2 TERT TF TFRC TGFA TGFB1 TGFB3 TGFBR2 TH THBS1 THRB THY1 TIMP1 TIMP2 TJP1 TLK2 TLR2 TLR4 TNF TNFRSF1A TNFRSF1B TNFSF13B TNNT2 TOMM40 TOP1 TOP2A TOP3A TP53 TP63 TP73 TRAP1 TREX1 TRPV1 TSC1 TSC2 TSFM TTC27 TTR TUSC3 TWIST1 TWSG1 TXN TXNIP TXNRD1 UBB UCHL1 ULK1 UMAD1 UVSSA VCP VEGFA VEGFB VHL VIM VPS13A VWA5A VWF WNT1 WRN WT1 WWOX XDH XPA XPC XRCC5 XRCC6 YLPM1 YTHDF2 YY1 ZBTB16 ZFYVE28 ZMPSTE24 ZNF516 ZNF704 ZW10

Column: Data_Sheet_1.xlsx-TableS3-Unnamed_2
Caption: at least 2 of these sources were selected (N = 1007) for further analyses (**Supplementary Table 1**)  Click here for additional data file
Genes (118): ABLIM1 ACACA ACTN3 ADRA2C AKAP10 ALOX5 APOC1 APOD AQP1 ATF2 ATG101 ATG13 ATG5 ATXN1 BAG3 BCL11A BMAL1 CBS CDK6 CDKN1A CDKN2B CDKN2C CLOCK COL4A5 COMP CPLX2 CREB1 CREB5 CRTC1 DES EIF4E EIF4EBP1 ELOVL4 ELOVL6 ERCC1 ETV6 FOS FOXP2 GJA5 GJB2 GRHL2 GRN HIF1A HMOX1 HOXD12 HR HSPA1A HSPA1B HSPA8 HYAL2 ITGAM KRT14 LHX2 LRRC4C MAD1L1 MAPK9 MGST3 NEFM NRG1 PAX5 PAX6 PCNA PELI2 PEX5 PGPEP1 PICALM PIK3CD PIK3R1 PIN1 PKIA PLN PLP1 POU4F2 PPARA PPARG PPARGC1A PRKAA2 PRKAB1 PRKACA PRKACB PRKAR1A PRPH PTK2 PTPN1 RAD52 RARB RBFOX2 RRAGA RRAGC RTN4 SCD SIRT3 SLC2A5 SMAD3 SMAD4 SNPH SOCS2 SYT16 TF TFRC TGFB1 TH TLK2 TP63 TREX1 TSC1 TSFM TWSG1 TXN TXNIP UMAD1 VCP VIM VWA5A WWOX XPA XRCC5 XRCC6

Column: Data_Sheet_1.xlsx-TableS3-Unnamed_3
Caption: at least 2 of these sources were selected (N = 1007) for further analyses (**Supplementary Table 1**)  Click here for additional data file
Genes (910): ABCA1 ABCB1 ABCC4 ABCC8 ABHD14A ABL1 ABLIM1 ACACA ACE ACTA1 ACTA2 ACTC1 ACTN2 ACTN3 ACVR1 ACVRL1 ADA ADAMTS1 ADARB1 ADCY5 ADCYAP1 ADIPOQ ADIPOR1 ADIPOR2 ADM ADRA1A ADRA2C ADRB1 ADRB2 AGA AGER AGPAT2 AGT AGTR1 AHNAK AIF1 AIFM1 AIP AK1 AKAP10 AKT1 AKT1S1 AKT2 AKT3 ALDH1A2 ALDH3A1 ALOX5 ALPL ANAPC4 ANK2 ANKRD28 APAF1 APC APEX1 APOA1 APOA4 APOB APOC1 APOC3 APOD APOE APP APPL1 AQP1 AR ARG1 ASCL2 ASS1 ATCAY ATF2 ATG101 ATG13 ATG5 ATG7 ATM ATP13A2 ATP1B1 ATP2A1 ATP2A2 ATP2B1 ATP7A ATR ATRIP ATXN1 ATXN2 B2M BAG3 BAK1 BAX BCL11A BCL2 BCL6 BDNF BECN1 BEND3 BICRA BIN2 BLM BMAL1 BMI1 BMPR1A BRAF BRCA1 BRCA2 BTG3 BUB1B BZW2 C1QA C1QC C2 C3 C4A CACNA1A CACNA1C CACNA1G CADM1 CALCA CALR CAMK4 CARS1 CASP2 CASP9 CASQ2 CAT CAV3 CBL CBS CBX7 CCDC88C CCL2 CCL5 CCN2 CCNA2 CCR5 CD14 CD226 CD247 CD274 CD4 CD44 CD68 CD83 CDC42 CDH1 CDH2 CDH4 CDK1 CDK14 CDK5 CDK6 CDKN1A CDKN1B CDKN1C CDKN2A CDKN2B CDKN2C CEBPA CEBPB CETP CFH CFTR CHEK2 CHIT1 CHLSN CHRNA3 CHRNA5 CISD2 CLCN2 CLOCK CLU CNP CNR1 COL18A1 COL1A1 COL1A2 COL26A1 COL2A1 COL3A1 COL4A1 COL4A2 COL4A5 COL5A1 COL6A3 COLQ COMP COQ7 CP CPLX2 CREB1 CREB5 CREBBP CRTC1 CRYAB CRYBG1 CSF1R CSMD1 CSNK1D CSNK1E CSRP3 CTNNA1 CTNNB1 CTNND2 CTSC CTSZ CUX2 CX3CL1 CXCL8 CYCS CYP19A1 CYP1A1 CYP51A1 DAG1 DCC DCLRE1B DCN DCTN1 DDC DDIT3 DES DICER1 DKK1 DLD DLG1 DLK1 DLX5 DMD DNMT3A DPT DRD2 DRD3 DRD4 DST DUSP6 DYNC1H1 E2F1 EBF1 ECHS1 EDN1 EDNRB EEF1A1 EEF1A2 EEF1E1 EEF2 EFEMP1 EFNA1 EGF EGFR EGR1 EIF4B EIF4E EIF4E3 EIF4EBP1 ELN ELOVL4 ELOVL6 EML1 ENG ENO2 ENO3 EPHA2 EPHA7 EPO EPOR ERBB2 ERBB4 ERCC1 ERCC2 ERCC3 ERCC4 ERCC6 ERCC8 ESR1 ETV6 EXOC3L2 EYA1 EYA4 F2 F5 F7 FABP4 FAM13A FAS FBN1 FCGR2A FEN1 FGB FGF1 FGF23 FGF8 FGFR1 FGFR2 FGFR3 FH FLNA FLT1 FOS FOXA1 FOXC1 FOXG1 FOXM1 FOXO1 FOXO3 FOXO4 FOXP1 FOXP2 FUCA1 FURIN FXN FYN FZD2 GAA GABRB3 GAP43 GATA1 GATA2 GATA4 GBA1 GBP6 GCK GCLC GCLM GGT1 GH1 GHR GHRH GHRHR GHRL GHSR GJA1 GJA5 GJB2 GJB6 GLA GLRA1 GNAS GNPTAB GNRH1 GPATCH1 GPR78 GPX1 GPX4 GRB2 GRHL2 GRIA1 GRIA2 GRID2 GRIK2 GRIN2B GRM5 GRN GSK3A GSK3B GSN GSR GSS GSTA4 GSTM1 GSTP1 GSTT1 GSTZ1 GTPBP3 GUCY1A2 H1-2 H2AX HBA1 HCN1 HDAC1 HDAC2 HELLS HFE HIF1A HIPK2 HK1 HLA-A HLA-B HLA-DQA1 HLA-DQB1 HLA-DRB1 HLA-G HMGA1 HMGA2 HMGB1 HMGB2 HMGCR HMOX1 HNF1A HNF1B HNF4A HOXA9 HOXB7 HOXC4 HOXD12 HP HR HRAS HSF1 HSP90AA1 HSP90AB1 HSPA12A HSPA14 HSPA1A HSPA1B HSPA1L HSPA2 HSPA5 HSPA8 HSPA9 HSPB1 HSPD1 HTR2A HTRA1 HTRA2 HTT HYAL2 ICAM1 ID2 ID4 IDE IDH1 IDS IFNG IGF1 IGF1R IGF2 IGF2R IGFBP1 IGFBP2 IGFBP3 IKBKB IL10 IL12A IL15 IL1B IL2 IL2RG IL6 IL6R IL7 IL7R INA ING1 INPP5D INS INSR IQCE IRAK1 IREB2 IRF8 IRS1 IRS2 ISL1 ISL2 ITGA1 ITGA6 ITGAM ITGB1 ITGB2 ITGB3 JAG1 JAK2 JUN JUND JUP KAT6B KCNA3 KCNA5 KCNAB1 KCNC1 KCNE2 KCNJ11 KCNQ1 KIF1B KL KLF6 KRAS KRT14 KSR2 KYNU LAMA1 LAMA2 LDLR LEP LEPR LGALS1 LHCGR LHX2 LIMCH1 LMNA LMNB1 LONP1 LPA LPIN1 LPL LPP LRP1B LRP2 LRP5 LRP6 LRRC4C LRRFIP1 LRRK2 LTBR LYN MACROH2A1 MAD1L1 MAFB MAP1B MAP3K20 MAP3K5 MAP3K7 MAPK1 MAPK14 MAPK3 MAPK8 MAPK9 MAPKAP1 MAPKAPK5 MAPT MARK4 MATN4 MBP MC2R MDH1 MDM2 MEN1 MGST3 MIF MINPP1 MLH1 MLST8 MME MMP9 MPO MRI1 MSC MSH2 MSH6 MSR1 MSRA MSTN MSX1 MT-ATP6 MT-CO1 MT-ND2 MT1A MT2A MTA1 MTHFD1 MTHFR MTOR MTR MTTP MXD1 MYC MYD88 MYH7 MYOD1 NAA25 NAMPT NBN NCAM2 NCOR1 NCOR2 NDUFS1 NDUFS6 NEFH NEFM NEUROD1 NEUROG1 NEXN NF1 NFE2L2 NFIA NFKB1 NFKB2 NFKBIA NGF NGFR NHERF2 NKX2-5 NLGN1 NLRP1 NOD2 NOS1 NOTCH1 NOTCH3 NOX4 NPPA NQO1 NR2E1 NR3C1 NR5A1 NRAS NRG1 NRP1 NRXN1 NTHL1 NTN1 NTRK1 NUDT1 OGG1 OPA1 P2RX7 P2RY1 PAPPA PARP1 PAWR PAX2 PAX3 PAX5 PAX6 PAX7 PCK1 PCMT1 PCNA PDCD1LG2 PDCD4 PDE10A PDE4D PDGFB PDGFRA PDGFRB PDPK1 PDX1 PELI2 PENK PEX5 PFKM PGD PGGT1B PGPEP1 PHB1 PHGDH PHOX2A PICALM PIK3CA PIK3CB PIK3CD PIK3CG PIK3R1 PIN1 PINK1 PKIA PLAT PLAU PLK2 PLN PLOD2 PLP1 PLXNB2 PML PNN POLB POLG POMC PON1 POT1 POU1F1 POU3F1 POU4F2 POU5F1 PPARA PPARG PPARGC1A PPM1D PPP1R9B PPP2R2B PPP3CA PRDX1 PRF1 PRICKLE2 PRIM2 PRKAA1 PRKAA2 PRKAB1 PRKACA PRKACB PRKAG2 PRKAR1A PRKCA PRKCD PRKDC PRKN PRNP PROM1 PROP1 PROS1 PRPH PSD3 PSEN1 PSEN2 PTCH1 PTEN PTF1A PTGDS PTGS2 PTH1R PTHLH PTK2 PTPN1 PTPN11 PTPRE QKI RAD52 RAG1 RAG2 RAMP1 RARB RB1 RB1CC1 RBFOX2 RBM47 RBP4 RECQL4 REEP5 RELA RET RETN RETREG1 RGN RHEB RHOA RHOD RICTOR RIMBP2 ROBO2 RORA RORC RPA3 RPS6 RPS6KB1 RPTOR RRAGA RRAGB RRAGC RRAGD RTN4 RUFY3 RUNX1 RUNX3 RYR1 RYR2 RYR3 S100A8 S100B SATB1 SCAP SCD SCN2B SCN5A SDAD1 SDC2 SDHB SDHC SERPINE1 SERPINF1 SERPINH1 SFRP1 SGCD SH2B3 SHANK3 SHC1 SHROOM3 SIN3A SIRPA SIRT1 SIRT2 SIRT3 SIRT5 SIRT6 SIRT7 SLC12A2 SLC17A5 SLC1A2 SLC25A27 SLC2A4 SLC2A5 SLC32A1 SLC38A10 SLC39A11 SLC6A2 SLC6A3 SLC6A4 SMAD2 SMAD3 SMAD4 SMAD7 SMARCA2 SMARCAL1 SMN2 SNCA SNCB SNCG SNPH SNX29 SOCS2 SOD1 SOD2 SP110 SPOCK1 SPON1 SPRTN SQSTM1 SREBF1 SRF SRR SST SSTR3 ST3GAL3 STAT3 STAT5A STIM1 STK10 STK11 STK24 STMN1 STMN2 STUB1 SUN1 SUSD1 SVEP1 SYT16 TACR1 TAF1 TAP1 TBC1D22A TBP TBX2 TBXAS1 TCF3 TCN2 TERF1 TERF2 TERT TF TFRC TGFA TGFB1 TGFB3 TGFBR2 TH THBS1 THRB THY1 TIMP1 TIMP2 TJP1 TLK2 TLR2 TLR4 TNF TNFRSF1A TNFRSF1B TNFSF13B TNNT2 TOMM40 TOP1 TOP2A TOP3A TP53 TP63 TP73 TRAP1 TREX1 TRPM3 TRPV1 TSC1 TSC2 TSFM TTC27 TTR TUSC3 TWIST1 TWSG1 TXN TXNIP TXNRD1 UBB UCHL1 UCP2 ULK1 UMAD1 UVSSA VCP VEGFA VEGFB VHL VIM VPS13A VWA5A VWF WNT1 WRN WT1 WWOX XDH XPA XPC XRCC5 XRCC6 YLPM1 YTHDF2 YY1 ZBTB16 ZFYVE28 ZMPSTE24 ZNF277 ZNF516 ZNF704 ZW10
